Source: Rummagene, which extracts columns of genes from supplementary tables. Genes are given as human symbols even where the study used another organism, and not in the table's order.

Genes (32): KLRB1 HLA-DQA1 KCNMB1 HLA-F NBPF15 OCLN MUC20 SULT1A1 POLR1H CACNG2 TBKBP1 FCGR2A NCKAP1 HLA-DRB5 LILRA3 RIGI OAS1 MSR1 KIR3DL1 HLA-E CD9 HLA-A MICA TAP2 NCR3 RASA4 KLRC2 KIR3DL3 HLA-DQB1 NR4A2 KLRC4 HLA-C
Column: ejhg2014280x2.xls-Cluster_1_heatmap-Official_Gene_Symbol
Caption: Click here for additional data file

Genes (5): GSTM1 GSTT1 GSTM2 FDFT1 GSTM4
Column: ejhg2014280x2.xls-Cluster_2_heatmap-Official_Gene_Symbol
Caption: Click here for additional data file

Genes (34): NCR3 DIPK1B NCKAP1 DCBLD1 CACNG2 HLA-E RASA4 SMDT1 HLA-A BTNL9 MICA FDFT1 TMEM40 KLRC2 KIR3DL1 OCLN CTAGE6 KLRB1 CD9 HLA-DQA1 HLA-DRB5 HLA-DQB1 KRTCAP2 LILRA3 HLA-F KIR3DL3 TRABD2A MSR1 HLA-C MUC20 KLRC4 TAP2 KCNMB1 FCGR2A
Column: ejhg2014280x2.xls-Cluster_3_heatmap-Official_Gene_Symbol
Caption: Click here for additional data file

Genes (77): ATP23 CACNG2 SMDT1 SULT1A1 NBPF15 HLA-DQB1 OCLN HLA-A NCKAP1 HLA-E FCGR2A ZSCAN31 FAM167A KIR3DL3 UBR2 KLHL25 CRYBB2 FAM177A1 HLA-F TAP2 KRTCAP2 PRDM1 HLA-DRB5 CROCC PI4KA HLA-DQA1 KIR3DL1 CDK11B NUPR2 NCR3 GSTM1 BTNL9 MUC20 NBPF1 KLRB1 MSR1 TMEM40 CD9 GZMK PDPR PPP2R3C ME3 TBKBP1 LILRA3 CTAGE6 NSF MEI1 LRGUK GSTT1 RRP7A KNOP1 TXNL4B DIPK1B POLR1H NAIP DCBLD1 FDFT1 WDR1 KLRC2 NR4A2 HLA-C RASA4 TRABD2A XRRA1 ARL17A RIGI NCOA4 MICA OAS1 HBG2 GSTM2 POLD4 ETNPPL DDT GSTM4 KLRC4 KCNMB1
Column: ejhg2014280x1.xls-Penultimate_10Mb_with_gene_SYMB-Official_Gene_Symbol
Caption: Click here for additional data file

Paper: PMC4538210
